Gene lists read by software from the paper's tables and supplementary files (Rummagene). Names were converted to human gene symbols, whatever the organism studied; row order is not kept.

Genes (11): CLEC3B LAMC2 LIPI MYH11 OASL OSMR SERPINE1 SLC16A1 THBS1 TPPP ZDHHC11
Column: v1.xml-Table_2-Unnamed_0

Paper: PMC7386199
